Paper: PMC8051726
Source: Rummagene, which extracts columns of genes from supplementary tables. Genes are given as human symbols even where the study used another organism, and not in the table's order.

Column: JCMM-25-3772-s002.xlsx-Table_S1-Table_S1_The_information_for_elements_of_21-gene_hypoxia_signature
Caption: also calculated by GSVA. The gene lists of 21‐gene signature were shown in Table **S1**  Table S1‐S5  Click here for additional data file
Genes (21): JUN, GDF15, SLC2A3, TMEM45A, HCAR3, CA9, PLIN2, BNIP3, EGLN3, PFKFB4, KDM3A, HILPDA, HK2, SPAG4, PTPRH, WSB1, INSIG2, SMAD3, BNIP3L, GYS1, ADM

Column: JCMM-25-3772-s002.xlsx-Table_S6-Table_S6_Differential_expressed_mRNAs_between_high_hypoxia_score_and_low_hypoxia_score_groups_in_TCGA-LIHC_and_GSE14520
Caption: also calculated by GSVA. The gene lists of 21‐gene signature were shown in Table **S1**  Table S1‐S5  Click here for additional data file
Genes (859): ABCA6, CYP2A7, SFN, DUSP6, GRAMD1A, APLNR, CSF1, BTD, SP5, RNASE6, OLFM2, MST1, SLC27A2, RNASE1, ELOVL2, NRSN2, GPNMB, CPN2, TCEAL9, CCL25, AREG, PLA2G2A, MMP9, CXCL5, ACOX2, PKIB, GCNT3, IFNGR2, FUNDC2, SYT7, HSPA1B, SLC46A3, PRNP, C7, P3H4, PHYH, A1BG, EPHA1, PFN2, AUTS2, COL18A1, PCCB, YWHAZ, NIBAN2, IER5L, CAPG, HSPB8, BNIP3L, ADGRE5, HBA2, FKBP10, BHLHE40, GOT2, F12, SERPINA11, ATF7IP2, PFKP, TMSB4X, ABCB4, DNASE1L3, IFITM2, SORD, RARRES1, SLC2A2, SLC28A1, C1orf210, ALDH1A1, IGFALS, TEAD4, WNK3, RGS1, CDO1, ACBD4, SGPP2, TPM2, RAB17, STC1, MBL2, ASAH1, TFR2, CYP2B6, ETV4, CPLX2, CYP2A13, S100P, BMERB1, KCNQ1, SERPINF2, ABCC1, CEBPA, ABCG8, UGT1A9, IER3, FMNL2, CYBB, AZGP1, LYZ, ALDOA, SLC13A3, ARID3C, PLPP2, SERPINA5, ARL14, SNCG, CA12, HILPDA, ABAT, BASP1, MYADM, TPM4, FPR1, IGSF23, ITM2C, ENHO, PLBD1, MMUT, ETNK2, TIMP1, MMD, LDHA, SNX10, P4HA1, TSC22D1, APOC1, ABCB11, SPAG4, S100A10, TAX1BP3, GLS2, TSPAN4, ODAM, GDF15, CCDC198, MIDN, DDIT4, MYC, CFD, MUC1, C1QB, SLC22A7, ACTN1, RGS2, DKK1, GPD1, NKD1, RAB31, CIDEC, CPS1, HPR, BICC1, RAP1GAP, ADGRA3, ADHFE1, RNF145, TFF2, TNFAIP3, HSD11B1, SLC25A20, CXCR4, ECHDC3, DCAF11, ADD3, TREM2, PLTP, SLC5A6, CYP4A11, BCHE, TNC, GCK, EGLN3, FAXDC2, ATF3, APOE, RDH16, TM7SF2, TMEM45A, HIF1A, GMDS, ENC1, MACROH2A2, F2, FCGBP, CDHR2, S100A8, CLDN2, CCN1, HLA-DPA1, ACOT12, SEC14L2, EPOP, EMP3, STEAP1, ITIH1, AMDHD1, RRAGD, DBH, CYP2A6, HRG, RGS10, IFIT1, SLC38A2, KHK, COXFA4L2, GCGR, RTP3, CD7, SLC10A1, BTG2, LIMS2, CES3, ART4, ACACB, CD63, ITIH2, NR1I2, ADCY1, CYP2C18, NICOL1, CYP2C9, AQP9, REEP6, KDELR3, CYP4F3, RELN, ABCG5, SMIM3, LY96, SLC38A1, SOX9, FOXQ1, HAO2, S100A4, SELENOM, TTC36, DUSP4, GPR88, MTMR11, NOL3, NNMT, SERPINE2, ARPC1B, RHOBTB1, HMOX1, SCPEP1, MTHFD1L, CSTB, TTR, SLC38A4, TMEM220, RAB3IL1, SLC2A1, THBS1, SC5D, KMO, GPC6, DHTKD1, PITX1, HLA-DQA2, KCNJ4, UGT2B10, ALB, PLK3, ANXA2, HOMER2, NRP1, SERPIND1, ANG, OLFML3, ACSM2B, ETV5, PLEKHB2, OSMR, CXCL1, TMT1A, AIF1, MARCO, QPCT, ETNPPL, AKAP12, ITGB2, C2CD4A, PPT1, MBOAT4, RBP1, OSGIN1, TSTD1, LDHD, CLIC1, G6PC1, IFI27L2, FOSL2, ALDH7A1, BATF, SLC39A4, PON3, LRRC20, SLC17A4, METRNL, DAO, SEL1L3, TLCD3A, MMP7, C3, SLPI, ITPKA, CXCL6, PCK2, HPD, MARCKS, TM4SF4, BDH1, SLC7A11, ASNS, GPX2, OXER1, YBX3, TRPV2, LIMK1, EPDR1, BBOX1, FUCA2, ZG16, ANGPTL2, PAFAH1B3, FBLN5, PGRMC1, ESPN, DBN1, CFHR1, HAL, CKAP4, SPP1, ROBO1, LPCAT1, GSTA2, MTHFS, RASD1, SLC52A2, TKFC, PGK1, ACSL1, RBP4, HPX, VNN2, FDCSP, AXIN2, ANXA6, MARCKSL1, TRNP1, HSPA6, PCGF2, BCL2L1, BKGD, FCGR3A, KRT19, MSMB, PXMP2, B3GNT3, PRRG4, KRT8, RENBP, SERPINE1, TMPRSS3, LHFPL2, DDIT3, DUSP9, GOLM1, FBP1, REG1A, MDK, DCXR, NXPH4, ST6GALNAC4, NDST1, ANXA10, PAG1, HLA-DQB2, FBXO2, SCGN, FLRT3, C5AR1, ANO1, SLC6A8, SAA4, PTPRH, CAPN5, CGREF1, SLC25A15, HAGH, LYPD1, LRRC3, CFHR5, SLC10A3, APOM, APBA1, ERO1A, TNFRSF21, IGFBP2, C11orf96, TLCD4, CSF1R, SERPINA4, PLAUR, PFKFB4, SLC38A3, PYGL, CMTM7, SLCO1B3, PYCR1, APLP1, CYP4F22, TUSC3, EPHX2, RGN, XDH, PRAP1, LCN2, SLC22A10, VSIG4, BMP4, ENO3, NMB, CEMIP2, GFRA1, IL27, CYP3A7, PFKFB1, ALDH3A1, ZFP36, SLC1A5, SPHK1, CTSC, GNMT, DNAJC12, FGGY, PNCK, CAT, TKT, F13B, SRC, PROC, TMC5, SARDH, NR1I3, PIP4P2, ENO1, MMP10, REG3A, GLT1D1, TNFRSF12A, GHR, TSPO, SELENOW, CMBL, INHBC, GLDC, FCER1G, CUX2, SOX4, AMBP, F9, HCN3, THEMIS2, CYP2C8, EHHADH, TM4SF1, MOGAT2, GSTM1, WFDC2, THRSP, CYP8B1, KLKB1, NBL1, SERPINA10, HMGA1, ZNF385A, IL2RG, C12orf75, SINHCAF, APOC3, CFHR4, CYP4A22, ABCC6, OAT, IFNGR1, AGR2, PLAAT3, SPINK1, TMSB10, DPP7, PNMA1, CYP3A5, JUN, LRRC25, POSTN, SLC22A11, GLYAT, APOA4, PPP1R1A, FMO3, MISP, ITGA2, OTC, IYD, FABP4, PRODH, CES2, ATP2B4, CCL20, FXYD1, SPTBN2, CST1, SLC75A1, PON1, MSN, SLC25A47, RORC, ALOX5AP, NEDD9, LAMB1, KNG1, CKB, LOX, LPA, SH3BGRL3, ENTPD8, FMO4, CPVL, ELFN1, DMGDH, TEAD2, RND3, ANXA5, C8B, PLOD2, PID1, FTCD, SDSL, ACTG1, SMOX, SLC22A1, GBA3, NUAK2, SCD, DUSP5, QSOX1, RBP5, DUOXA2, LAPTM4B, SLC22A25, FETUB, PTP4A3, F7, FNDC5, ITGAV, DGAT2, CPB2, GCDH, PGLYRP2, C1QC, CFHR2, PECR, PROZ, HSD17B8, HSD17B13, DIO1, C6, TRIM47, ADAM9, UROC1, ANKRD37, CYP27A1, JUNB, CYP2E1, PRG4, LGR5, AGXT, CHRNA4, DBNDD1, OGDHL, APOA1, CRYL1, CTHRC1, LGALS3, PIPOX, EPO, PLG, SLC16A2, STK39, TESC, TTC39A, SLC3A2, PAEP, HSD17B6, CD24, SCP2, TGFB1, TIMP2, CLYBL, PHLDA2, PEMT, DAB2, SLC15A1, NR2F1, KCNK1, EPHX1, PAH, KLF15, ALDH8A1, PLIN2, SOCS1, NAP1L1, HK2, PTGES, RTL8A, MID1IP1, FOLR2, GRK3, CCL4, IRF6, CFHR3, TNFSF10, UAP1L1, ASPG, APOH, SLC6A6, ATP2B2, SHD, IGFBP3, TMEM82, CLEC3B, RXRA, SEZ6L2, PKLR, TAT, MMP1, TMPRSS6, FURIN, BHMT2, F10, GAL3ST1, USH1C, ENO2, SLC51A, BAMBI, TMC6, BAG3, TF, GPR137B, TNFRSF19, RAMP1, ALAD, APOL3, C1QA, BAIAP2L2, HJV, TTYH3, SORBS2, C1QTNF1, MLXIPL, ASPDH, AKR1D1, BIK, GAPDH, RAMP3, ACMSD, ARG1, TMEM74B, ITPR3, PFKFB3, VTN, CLDN14, MAFF, ACADSB, GPR183, APOA2, SLCO1B1, LCAT, GSTA1, PHLDA1, SLC6A1, UGT2B11, ELF3, LAPTM5, BCL2L10, TDO2, ITGA3, TTPA, F13A1, SLC27A5, EPS8L3, STEAP3, SERPINA6, SOCS3, CGN, EFNA3, F11R, PKM, CYBA, CD300A, S100A6, HMGCS2, ALDH5A1, CA9, RIPK2, STK17A, AR, RIDA, ACSM2A, SLC34A2, RAC2, LIF, NDRG1, CLSTN1, WLS, CHAD, AKR1B1, SLCO2B1, MT-ND5, EZR, DUSP2, FOS, CYP2D6, SLC2A3, SLC43A3, SPI1, INSIG1, APCDD1, TRIB3, SELENBP1, CYP4F2, DHRS1, HCK, GPLD1, PTGFRN, AHSG, ALDH6A1, BPHL, CYP7A1, IL6R, LECT2, KLF4, HOMER3, TTC39C, CLDN3, ASPHD1, UPP2, C19orf33, SYT13, ADM, F3, MAB21L4, TYROBP, S100A13, GYS2, MAP1LC3B, NPL, GBP7, GLYCTK, ARRDC4, ENTPD5, SLC22A9, HAO1, AGXT2, DPYS, ITIH3, MYCL, JUND, GATM, IL4I1, ADH1C, APOC2, UPB1, TFF3, G6PD, SULT1A1, CLDN15, MMP12, PALMD, PIM3, MT-ND6, BACE2, CLDN4, ATP1B3, CROT, SLC13A5, TMEM51, TSPAN13, PPP1R15A, NTN1, GPT, TFF1, MAT1A, CYFIP2, F11, PLA2G12B, DUOX2, CREB3L1, ACSM1, ARL4A, SULT1A2, CCL16, CLIP2, MASP2, CXCL8, MAP3K8, SMO, S100A11, HBEGF, FAM171A1, S100A9, PRAME, SERPINB1, IGFBP1, NTS, UCHL1, CD44, CSRNP1, ADH4, SERPINC1, MT2A, TMEM132A, KCTD17, SLC27A3, ICAM1, AFM, CNGA1, CCL3, ZNF703, HAAO, CYP2D7, ADH1A, BHMT, SLC29A4, PLP2, IMPDH1, TMCC1, SRGN, JPT1, VASP, AMOTL1, SULT2A1, CGNL1, ALDOB, BLVRA, APOA5, CYB5A, SLC25A18, CCL4L2, ACSM5, ERICH5, SDS, DTD1, TEF, ARL4C, SPP2, UGP2, APOF, LGALS3BP

Column: JCMM-25-3772-s002.xlsx-Table_S6-Unnamed_3
Caption: also calculated by GSVA. The gene lists of 21‐gene signature were shown in Table **S1**  Table S1‐S5  Click here for additional data file
Genes (581): SFXN3, SLC39A4, SLC6A1, MARCKSL1, FMO5, TMCO6, ANXA5, PCYOX1, PBLD, CCN1, TMEM243, EGLN3, OPN3, PKM, ADM, PODXL, HAO1, SLC16A2, ATRN, FNDC3B, GSPT2, CTH, PPP1R3C, TFR2, SERPINI1, PROZ, SORD, LRRC8B, GNMT, SCPEP1, F9, PAM, GPNMB, FLRT3, PLOD1, SERPINA6, SRD5A1, RAB31, DDIT4, IGFBP3, S100A4, CTSO, CYB5A, CDC50B, CYP3A4, PCK2, PTP4A3, SLC17A4, KMO, NR1I2, AMIGO2, EPHX2, DDT, CALCRL, FBXO5, MTARC2, NETO2, PHLDA2, NEDD9, ADH1B, NAP1L1, MMP12, ENO1, TM4SF1, PPP2R1B, RALA, ECI2, LAMB1, CDO1, GC, GDF15, CDKN1C, DCXR, GHR, RGS2, KRT20, CPB2, ACY1, ACOT2, TRIB3, SERPINA10, ASL, HGD, RGS5, MTHFS, ADH1A, ENO2, ETNPPL, UAP1, TSPAN13, PFKP, MTHFD2, IFIT1, SERPINA4, KLF5, MTARC1, DPYS, BDH1, ALAD, ALDOC, GALT, TNFRSF21, PLPP3, GRHPR, ZHX2, CYP4F3, PEBP1, SLC38A4, MARCKS, PFKM, TCIM, FMO4, LYZ, HRG, FAM149A, LEPR, GNG11, SINHCAF, IER3, GLYAT, FAM50A, VEGFA, SERPINC1, SLC25A15, SLC20A1, MRC1, SREBF1, GBP2, AGR2, ZBTB16, BTD, PFKFB1, ATF3, RARRES2, VTN, PFKFB3, FAXDC2, TST, ACSM5, CLU, VNN2, F13B, DRAM1, MMP9, SDS, ABAT, NFYB, PID1, CLIC1, DGCR6, SERPINB1, C5, H2BC12, PON1, TMPRSS6, PROC, PCCB, HSD17B6, SLC38A1, EHHADH, CAT, LDHA, PECR, CYP26B1, COXFA4L2, NR1I3, ACSM2B, APOA1, DAB2, TUFT1, SLC17A2, C6, AR, NDRG1, IGFBP4, HADH, DCAF11, CBS, MASP2, KCNJ8, SLC37A4, PEMT, ELOVL2, AGXT, ACAT1, TMC5, SLC2A2, GOT2, KRT19, PFN2, CLMN, ALDH8A1, MMACHC, S100P, ETFDH, MAOB, FAM13A, PXMP2, GAGE7, AKAP12, PRSS23, HAO2, ALDOA, NECAB2, ANGPTL3, SLC38A3, AZGP1, GAMT, SPARCL1, LPCAT1, TM7SF2, DHRS4, TAT, BLVRB, NEB, PLTP, S100A6, GPLD1, PRODH, CKS2, CCDC198, GAGE4, STC1, DSG2, GSDME, ENAH, ACADM, ALDH7A1, ATOX1, TCIRG1, RNASE4, CCL14, DLGAP5, NSMAF, ETV5, SPON2, H1-2, ESRP2, HMGCS2, TSPO, PPARGC1A, FH, CYP4F2, DKK1, TKT, ORM2, SLC6A8, FERMT1, AKR1C4, GCDH, PCBD1, PHYH, TRAF5, FBP1, TEX30, SERPINE2, CLDN15, CXCL5, IL6R, ABCC6, CNGA1, MMP7, ATF7IP2, SNCAIP, QSOX1, TKFC, HIF1A, FCGBP, S100A13, CEP55, MTMR11, LIPC, SLC27A3, FZD6, SYBU, CXCL1, SLC75A1, SAA4, ARG1, DEXI, ACSL3, POR, MVP, CCL25, SERPINE1, CORO1C, PALMD, SORBS2, SLCO1B1, SELENBP1, CYP3A7, SLC10A1, TOX3, HDHD3, MAPK13, SPP2, LECT2, A1CF, IRS1, NR2F1, IGF2BP2, SLC25A20, ALDH1L1, VCAN, TMCC1, PGRMC1, CCL20, CES2, TM4SF4, SACS, BNIP3L, ABCG5, MLXIPL, F11, ABCA6, XDH, PPP1R1A, P4HA2, LIF, HMOX1, PLP2, INAVA, ACSM3, ECHDC2, HSD17B8, CUX2, PCTP, CXCL6, MPDZ, CD14, PON3, CYP4A11, CYP3A43, S100A9, KDR, HPX, SERPIND1, FADS1, PIPOX, ACOX2, SLC22A7, HEY1, PLIN1, CDC20, GAGE6, FAM171A1, CPN2, BHMT, ITIH2, KLHDC2, COL15A1, TESC, ITIH1, RND3, CYP3A5, CHAD, LGALS3, C8A, FABP5, PSD3, RCL1, BACE2, FGA, TMEM45A, ANXA2, KRT23, ELF3, GAGE2A, MSN, ORM1, NCAPG, GMDS, TMEM165, BHLHE40, ECT2, SLC6A12, ANKRD27, PKLR, S100A11, ETFB, GATM, CYP27A1, CYP7A1, HSPA1B, MCM6, HPR, CYP2A7, GAS2, BUB1B, DHTKD1, GAGE12I, OSTM1, LHFPL2, LDB2, TPBG, GYS2, KNG1, HOMER2, TOB1, PGBD5, HK2, FAH, KLKB1, FGGY, RHOQ, PLG, APOC3, ACSL1, CA9, ITIH3, HSD17B4, RDH16, PLAAT3, JUN, BHMT2, CPS1, HLF, FGB, SULT1A1, ALAS1, CRYL1, DHRS1, APOC4, COL18A1, PLOD2, PHF21A, INSIG1, DNASE1L3, C7, LIPG, GOLM1, KHK, PNMA1, HMGA2, GCNT3, ATP1B3, NTS, SLC25A24, DPP4, OGDHL, SPAG1, SYNE3, IGF2BP3, ANXA10, NMRK1, CYP2A6, CFHR4, DUSP5, ACO1, HILPDA, TMEM176B, F7, GJB1, EPS8L3, DUSP6, KDM3A, SOX9, ROBO1, GBA3, TTK, BPHL, AQP9, SCD, IGFBP2, DAO, C8B, AASS, TOP2A, OTC, TTR, CLDN14, SLC22A1, HAGH, SULT2A1, ADAM9, AKR1D1, ADH6, SERPINF1, TTPA, FTCD, TRIM16, SLC27A5, HAAO, MMUT, SEC14L2, MXRA7, PAH, MEIS2, SFN, MAOA, SERPINA5, ASNS, HPD, ALDH6A1, ADH1C, SAR1B, ALDOB, CD24, RIDA, STK39, ITGAV, MICAL1, ASS1, PUS7, ALDH5A1, TMPRSS3, PROM1, APOH, HGFAC, SULT1C2, TES, UGT2B15, GLS2, ZMYND8, DUSP1, CTSC, SLC27A2, C4BPB, RGS1, SCRN1, SLCO2A1, SERPINF2, ANO1, SPINK1, CBR1, TFF1, ANG, APLNR, MYO6, LMO2, WLS, PLVAP, MMD, GPR137B, ACADSB, CXCR4, GINS1, SOD2, CSTB, KLF4, UPB1, SPP1, ZG16, LAPTM4B, AFM, CIDEB, RGN, ABCB11, SOCS2, CFHR2, ACOT13, SPAG4, PKIA, MIF, ETNK2, MAFF, HOXC6, SUGCT, CADM1, GSTA2, TMSB10, ABCB4, CYP2J2, SOX4, ICAM1, CA2, G6PC1, PCK1, GLDC, EPHX1, MAT1A, BAAT, BAMBI, TUBA4A, SERPINA7, MTCL1, G6PD, F12, AADAC, F2, FABP4

Column: JCMM-25-3772-s002.xlsx-Table_S7-Table_S7_High_frequency_DE-mRNA_list_extracted_from_10_HCC_cohorts
Caption: also calculated by GSVA. The gene lists of 21‐gene signature were shown in Table **S1**  Table S1‐S5  Click here for additional data file
Genes (370): PRNP, QSOX1, MMP12, RBP4, PPP1R15A, KNG1, AFM, SERPINC1, PEMT, ENO2, PROZ, PFN2, UPB1, CYP4F2, ALDH5A1, HJV, SCD, AGXT, SLC38A3, FOS, WIPI1, BPHL, ZDHHC2, ITGAV, DDIT3, FOSL2, DAO, PPP1R1A, CUX2, SELENBP1, SOX4, FTCD, EHHADH, BCL2A1, EMP3, LRP12, GOLM1, DUSP6, HGD, GDF15, S100A6, WNK3, SLC17A4, F9, SERPINF2, ACSM5, CPB2, DUSP5, LY96, PRAP1, CD24, BCAT1, ACSM2B, APOC2, SLC2A2, TM7SF2, TM4SF4, TTC39C, CPS1, AKR1D1, IGFALS, ASAP1, LAMB1, SPP2, ANG, SEL1L3, DKK1, CES2, CTSC, CTHRC1, ABCB4, IL6R, ATP2B2, DGAT2, OGDHL, RBP5, RRAGD, SLC38A1, CPVL, TM4SF1, MMD, PLTP, VCAN, GPNMB, CAT, TMEM51, CCL25, IGFBP3, PHYH, SLC6A1, HBEGF, NTS, NAP1L1, ICAM1, SLC27A2, CXCL5, CXCL6, PROC, BDH1, ANO1, G6PC1, RNASE1, CFHR4, KLF4, STK39, ATF3, TNFRSF21, PAM, RAB31, GPR183, ADAM9, CYP27A1, HMOX1, SERPINB1, ADM, PLG, ITGA2, CGNL1, GLS2, F13B, TSPAN13, EPHX1, CEP55, CCT2, PFKP, PANK1, PID1, MAT1A, IGF2BP3, MAFF, ETNK2, CA9, SPP1, CXCR4, SPAG4, MARCKS, GPLD1, GPR137B, PON1, NR1I2, SLC22A1, HAAO, GNMT, ABCC1, CORO1C, HAVCR2, BAMBI, PON3, PFKFB3, C6, HMGCS2, DHRS1, TCIM, OSMR, IER3, PLA2G12B, MARCKSL1, B3GNT5, ZFP36, CSTB, CYP7A1, ERO1A, JUN, ITIH1, STC1, LYZ, ARG1, CLDN15, ALOX5AP, ITIH3, ALDOA, PLOD2, RGS2, HK2, PKLR, CYP4A11, COXFA4L2, ESPN, FETUB, FMO4, SORBS2, ANXA2, S100A11, TNFAIP3, BACE2, QPCT, A1BG, UBE2Q2, HSD17B8, PIPOX, CLSTN1, APOC3, SAA4, MMP7, VNN2, SERPINA6, CYP2A6, COLEC12, CEMIP2, APOA1, EPHA1, HRG, TKT, TTR, ARL4C, SLC25A15, MAP1LC3B, ADHFE1, GCNT3, PLIN2, HPX, LOX, TAT, NPL, C8B, SLC16A2, FBP1, DPYS, SERPINB9, CKS2, GJB1, DMGDH, ACADSB, RGN, CHAD, BHMT, OSTM1, S100A8, MMP1, CFHR3, SERPINA5, ECHDC2, S100A4, RND3, LPA, SERPINE1, ENO1, HILPDA, CGN, SLC27A3, SLC1A5, HGFAC, MOGAT2, ANLN, HPD, SLC27A5, AZGP1, EGLN3, CD44, ETV5, C5AR1, POGLUT3, MAPRE1, G6PD, RGS1, XDH, KLF15, CYP2A7, TLR2, NPEPPS, GLYCTK, PFKFB4, PLBD1, SCPEP1, DNASE1L3, KLKB1, SERPINA4, PTGFRN, OGFRL1, LECT2, SLC2A3, CYP4V2, CNGA1, TMSB4X, EPDR1, LHFPL2, PCK2, LAPTM5, MASP2, CYP2C9, C1QC, GAMT, ALDOB, OLFM2, LDHA, FCER1G, TST, HAGH, PLAUR, C12orf75, S100A9, MCUB, PPT1, FMNL2, NDRG1, CLDN14, RHOQ, CLYBL, TMEM45A, HIF1A, VSIG4, CYP4F3, SLC6A8, KHK, LPCAT1, ANXA10, SRGN, SLCO2B1, CCN1, HSD17B13, BNIP3L, NEDD9, SLC2A1, GSDME, DPYSL2, CYP3A5, TMSB10, TYROBP, ANXA5, MYLIP, MLXIPL, CCL20, GYS2, ADH1A, ANKRD37, ATP1B3, PGLYRP2, CLIC1, ITIH2, F11, SERPINA10, SINHCAF, DDIT4, DHTKD1, GOT2, CRYL1, GAS2L3, TMPRSS6, ASAH1, PNMA1, PKM, NR1I3, JPT1, SERPINE2, ABAT, FNDC5, F12, PGK1, RDH16, F7, ACOX2, SHD, REEP6, SLC22A7, KMO, SCRN1, OLR1, MMUT, DAB2, PHLDA1, TFR2, SLC10A1, LGALS1, OSGIN1, PALMD, MMP9, CYP3A7, ZG16, ACSM2A, SLC7A7

Column: JCMM-25-3772-s002.xlsx-Table_S8-Table_S8_Survival_analysis_for_high_frequency_DE-mRNAs_in_TCGA-LIHC_and_GSE14520
Caption: also calculated by GSVA. The gene lists of 21‐gene signature were shown in Table **S1**  Table S1‐S5  Click here for additional data file
Genes (202): TM4SF1, F9, LPCAT1, ADH1A, KHK, PKM, CLIC1, SELENBP1, RDH16, SOX4, C6, ENO2, RHOQ, CYP27A1, ALDH5A1, KLF15, TNFAIP3, GPLD1, ANXA10, LAMB1, MMP1, G6PD, SPP1, MARCKS, HGFAC, GAS2L3, MMP9, CGNL1, SERPINE2, MARCKSL1, DAB2, F13B, GSDME, LECT2, LOX, CXCL5, SERPINA4, AKR1D1, ALDOA, GCNT3, MOGAT2, CCL25, EPDR1, ANXA5, LDHA, LGALS1, ITIH1, CLSTN1, BDH1, SLC2A1, PLOD2, ADM, PLBD1, ABCC1, HAAO, FMO4, ANO1, APOC3, CAT, ACSM2B, CORO1C, CYP2C9, CYP3A5, MAP1LC3B, CPB2, UPB1, CSTB, NPEPPS, IGFALS, GYS2, A1BG, COLEC12, STK39, PROZ, PON3, MMP7, SLC10A1, RGN, NR1I2, S100A9, DNASE1L3, DAO, HILPDA, NAP1L1, ACSM2A, BCAT1, VCAN, ADAM9, BAMBI, DMGDH, BHMT, CFHR3, MAPRE1, PFN2, CCT2, OGFRL1, RGS2, CYP4V2, APOA1, SLC38A1, MAFF, HPX, ENO1, PGLYRP2, MMP12, KNG1, S100A11, NDRG1, PPT1, SCRN1, ITGAV, PGK1, CA9, DHRS1, C8B, RNASE1, MMD, CYP7A1, HAGH, GDF15, SLC22A1, LPA, SERPINA6, DPYS, CTSC, HMGCS2, HIF1A, HSD17B13, ITGA2, CYP4A11, PLAUR, SLC2A2, SLC38A3, ABAT, TMPRSS6, SPAG4, IGF2BP3, SPP2, SLC6A1, PIPOX, EHHADH, VNN2, CTHRC1, HK2, PNMA1, NPL, PFKFB4, CFHR4, CNGA1, LHFPL2, AFM, MYLIP, RBP5, ASAH1, SORBS2, GOT2, TSPAN13, SLC22A7, CYP4F2, ITIH2, SERPINC1, EGLN3, IGFBP3, PON1, ANLN, DGAT2, SERPINF2, TMSB10, GNMT, TAT, SCPEP1, PRNP, G6PC1, B3GNT5, ANXA2, ALDOB, CKS2, HRG, CPS1, ATP1B3, ZG16, SINHCAF, FTCD, ECHDC2, CHAD, IER3, CEP55, XDH, SLC27A5, POGLUT3, AZGP1, C12orf75, ADHFE1, JPT1, SERPINA10, HGD, PFKFB3, SLC1A5, FMNL2, SLC25A15, ETV5, PFKP

Column: JCMM-25-3772-s002.xlsx-Table_S8-Unnamed_7
Caption: also calculated by GSVA. The gene lists of 21‐gene signature were shown in Table **S1**  Table S1‐S5  Click here for additional data file
Genes (204): DDIT3, HGD, DHTKD1, HPD, ANXA5, CLIC1, AKR1D1, TNFRSF21, SLC6A1, MMUT, F12, PON3, LDHA, CYP3A7, SLC16A2, ACSM2B, F13B, EPHX1, FMO4, ETNK2, OSGIN1, SERPINA10, CTSC, APOC3, APOC2, SLC17A4, SPP1, ALDOB, GAMT, PLOD2, CYP27A1, DAB2, EPHA1, CRYL1, LECT2, LPCAT1, GJB1, TCIM, SERPINE1, CYP2A6, CCT2, ABAT, CYP3A5, ETV5, DPYS, G6PC1, CAT, CNGA1, PIPOX, PLG, LAMB1, PFKFB3, LHFPL2, HIF1A, SLC25A15, NR1I2, TAT, DUSP5, TMPRSS6, BDH1, SINHCAF, ARG1, SLC1A5, ANXA2, SLC38A1, CFHR4, ABCB4, VNN2, GNMT, PNMA1, CUX2, CYP4F3, MAT1A, LRP12, MARCKS, ATP2B2, ALDH5A1, EHHADH, HMOX1, NR1I3, GOLM1, CES2, GCNT3, ADM, ITIH1, SPAG4, CLSTN1, IER3, C8B, ACOX2, TMSB4X, FTCD, CXCR4, MLXIPL, APOA1, G6PD, SLC22A7, UPB1, JUN, AZGP1, CYP2A7, GOT2, NDRG1, ATP1B3, MAPRE1, ACSM5, SLC22A1, SPP2, CORO1C, ANXA10, TM4SF1, NTS, AGXT, MARCKSL1, TTR, SORBS2, EGLN3, ADAM9, TSPAN13, MASP2, SLC27A5, ALDOA, SELENBP1, CHAD, ACADSB, NEDD9, DAO, ECHDC2, SERPINA6, MMP12, SLC27A2, SLC10A1, CEP55, KLKB1, OGDHL, KLF4, RDH16, S100A9, DDIT4, ENO1, CYP4A11, PKM, SCD, STC1, MYLIP, DHRS1, CD24, PON1, TFR2, SLC2A2, HAAO, CLDN15, HK2, DNASE1L3, HMGCS2, GLS2, ZG16, F11, SCRN1, CCL25, HSD17B8, PHYH, SOX4, COXFA4L2, IGF2BP3, PROZ, SLCO2B1, HAGH, BPHL, CPB2, BHMT, CYP7A1, IGFBP3, S100A6, PID1, RBP4, RGN, TMSB10, CCL20, MMD, ADH1A, LOX, JPT1, SERPINC1, CA9, CXCL5, BACE2, GDF15, HRG, GPLD1, CKS2, NAP1L1, FBP1, DUSP6, MAFF, AFM, RGS2, PCK2, IL6R, FETUB, PEMT, SLC38A3, KNG1, MMP9

Column: JCMM-25-3772-s002.xlsx-Table_S15-Unnamed_1
Caption: also calculated by GSVA. The gene lists of 21‐gene signature were shown in Table **S1**  Table S1‐S5  Click here for additional data file
Genes (265): STK40, TBL1XR1, HHATL, UGP2, HGF, RASSF5, CCSAP, CD63, SRPX2, ABTB3, SERPINB1, ZBTB38, ASCL2, GPLD1, THRA, KDM2B, RUBCN, FTO, MAP3K9, TMSB4X, SSBP4, RNF149, NEK9, SEC14L1, C11orf91, CREG1, BACE2, HIF1A, STN1, RGS2, TNFSF18, KMT2A, NR3C1, SELENOS, GLRX, CLASP1, POLK, TFAP4, CST7, DTX1, BMERB1, MEIS2, ANXA2, IL18, SELENOP, OGDH, HOXA4, RAPGEF2, ZC3H12D, PLEKHG2, BEST3, CSNK1G1, BAK1, ATOH8, CSRNP1, CCN4, ARF1, RASA3, MMP1, PPP1R15A, ANPEP, WASHC4, PARP4, SPRED2, TTC36, UBA2, HAO2, GPR176, TMSB10, ATP10B, FOXN3, ASAP2, SLC1A5, AGAP3, SLC7A5, CFAP45, LYPD1, ZNF267, FKBP8, SLC12A7, RAB11FIP3, RHOBTB1, CD82, TLE5, RHCG, ESR1, VAV2, P3H3, DNAJB12, CSNK1E, RUNX1, TRIM31, SREBF1, SPTBN1, DDAH2, CACNA1D, ODC1, TTBK1, GCK, SHC1, FOXK1, CRIM1, TRIB1, NOD1, MID1, OAZ1, EYA2, LIPH, UHRF1, MEDAG, ANO6, ARID4B, PNMA1, SAMD4A, IGFALS, HOXA3, IER3, DYRK3, CDC42EP3, SPP1, ADCY7, NRP1, THSD4, ZC3H4, CRYAA, TPRG1, LMNA, KCNMA1, TTYH3, NOSTRIN, SNX18, MTA2, TACC2, DHRS12, SBNO2, ZNF608, ST3GAL6, SAA4, IL36R, MYEOV, ARL14, FAM149A, ITGB3, LRP12, ELFN2, TMEM278, ANKRD9, IGHMBP2, SNCAIP, SALL1, LIMS2, PARD3, PPP1R3C, SHISA4, KDM4B, PCSK6, CPAP, TM4SF1, UTRN, CLIC1, WIPI1, STARD13, PIK3R1, FMNL2, TBX4, BBC3, AXIN2, ZNF710, ME3, SELENOO, ATG7, LRMDA, TRAF5, JAKMIP2, MAP3K8, BAIAP2L2, NEK7, SCCPDH, HDAC4, NPM1, IGFBP4, SLC38A3, TTC39A, POFUT1, CPED1, RAB8B, THUMPD2, CRIP3, ENC1, RIN2, MYADM, RAG2, CACNA1A, NECTIN1, ASPH, ART4, BCL2L15, DAB1, CYTH1, TYRO3, DKK3, CIRBP, FERMT1, MARF1, FETUB, AGO2, SMAD2, NAV2, CUX1, PACSIN2, HLA-E, SLC9A1, ATXN1, CLIP1, HPS4, QTGAL, SIX1, RNF145, ATP1B1, SESN3, FXYD1, CELSR1, PHLDA1, ZFPM1, DHX9, CAB39, ANO1, TBC1D1, ALDOB, NFATC4, MB, RPTOR, MARCKS, FNDC3B, LDB1, TACC1, RELL1, TKT, LPP, S100A2, TMEM165, BCL11B, ZBTB7C, TM4SF4, NR2F2, INPP5A, STIP1, PKM, PAPPA2, CA13, NTN1, PACS1, TPST1, HMGCS2, CCDC12, KNG1, GDI1, PLEKHA2, PC, ZFP36, TUBA1C, SLF2, USP54, SHD, IFRD1

Column: JCMM-25-3772-s002.xlsx-Table_S16-Unnamed_1
Caption: also calculated by GSVA. The gene lists of 21‐gene signature were shown in Table **S1**  Table S1‐S5  Click here for additional data file
Genes (30): ENC1, TMSB4X, IER3, ARL14, SPP1, LYPD1, HIF1A, MAP3K8, SLC1A5, TMSB10, CSRNP1, MYADM, TTC39A, RGS2, TTYH3, RNF145, ZFP36, SERPINB1, CD63, BAIAP2L2, NRP1, TM4SF1, PHLDA1, ANXA2, TKT, CLIC1, PNMA1, MARCKS, AXIN2, PPP1R15A

Column: JCMM-25-3772-s002.xlsx-Table_S17-Table_S17_Significant_difference_in_RNA_alternative_splicing_events_between_high_hypoxia_score_and_low_hypoxia_score_groups_in_TCGA-LIHC
Caption: also calculated by GSVA. The gene lists of 21‐gene signature were shown in Table **S1**  Table S1‐S5  Click here for additional data file
Genes (675): BSG, BUD31, DNAJC2, KIDINS220, FAXDC2, SIAH1, SNRPA1, USHBP1, UBE2D2, CGREF1, AIG1, ELK4, CNTNAP3, LAMA5, ADAMTS9, PI4KB, RIPK2, EIF3K, TMEM126A, PER1, ATP5MK, GLB1, STAG1, MED7, CIRBP, TRIP10, ACTR3B, FRMD8, RAD51B, MLX, UBP1, UHRF2, ANK3, FIBP, ANKHD1, MON2, APTX, COL6A2, GET1, COX20, GTF2H1, KNG1, GEMIN7, RALGPS2, EZR, ABCA6, BANF1, CYTH1, ARHGAP24, HDAC4, PEAK1, DHRS1, NUDT6, NUDT4, SPATS2, ANKRD42, GDAP2, VIRMA, PALLD, CLYBL, PHLDB2, TIPE1, CEP78, PPCS, BAD, NAA35, RPGR, FARP2, LAT2, VWA8, B4GALT4, RAI14, UBE2I, SPTAN1, TPD52, FGFR3, APBB1IP, MOGS, IL4R, PEMT, CDC23, HAGH, DCAF11, ECHDC2, MXRA7, TET2, SLC66A2, SCLY, CPSF4, CDKN1A, RAB34, CREBZF, EHMT1, HNMT, ANAPC13, ZNF7, VEGFA, CEP41, CYFIP2, AKR1D1, TMEM18, RUVBL1, SUV39H2, MVB12B, CHID1, NRP2, PKM, RPL14, MORF4L2, CYP4A22, FAM13C, NLRC5, CARD14, SETX, DPY19L3, TMEM219, PLEKHA5, PIGG, TRIM7, FCER1G, SMIM29, HNRNPL, CBX5, ADGRE2, CYB561A3, IFI6, R3HDM4, MICAL3, RNASE1, KAZN, AGPAT4, COA4, COQ10A, HERC3, RNGTT, GK, ZKSCAN7, THUMPD1, PSMG1, BEAN1, IAH1, KMT5B, PCMTD1, TMC6, RBBP5, SH3GLB1, CMTM7, NET1, LDHA, BTNL9, SLC25A10, APOB, EPHB2, FKBP9, BCAT2, NEDD9, NF2, VPS13B, CRAT, GSTA4, ZCCHC10, SLC61A1, TMEM62, ANAPC11, DDIT3, TMEM161B, ANG, FGFR4, SP140L, FAM107B, FAM193B, RPL22L1, NADK, BCAP31, NTAN1, SEC31A, PLPP5, DRC8, FIG4, LGALS3, MYO1G, SNX5, ZNF44, RARA, EGLN3, TXLNA, USP33, TUT7, TRAPPC4, PSMD6, ATG16L1, NF1, FOXA2, SMCO4, EFEMP1, WHRN, ABI1, TERF1, ATF5, MEPCE, MTA1, MAP3K13, SUGT1, ARMC8, CNTNAP3B, COMMD7, ACSM2A, CEP57L1, LTBR, GPR107, C9orf85, CLK3, SULT1A3, NAP1L1, ST6GALNAC6, MKNK2, TRIM33, CARD19, TBXAS1, SLC27A5, ASGR2, RPL32, NOL3, PLOD1, SCP2, DDX31, BCHE, LYN, CIZ1, MIA2, KIF13B, LILRB4, SLC6A12, SIRT5, ZNF215, UGP2, TWSG1, CASP9, ZFC3H1, SULT1A2, ZNF638, MFGE8, TM2D3, SLC47A1, UQCR10, THAP4, CES1, DENND1A, FLT4, ACOT9, NR1I2, RBFOX2, EEF1E1, KIAA1958, CD55, TCF20, TFR2, PFDN5, OGFOD2, ATRAID, FCHSD2, AQP1, APLP2, BCL2L1, PARD6G, TRMT11, DNAJC10, ZNF524, MCRIP2, ELOC, NTPCR, TMEM205, XBP1, ENAH, PLIN2, IDH1, SFXN5, TIGD6, LRRFIP2, ANGPT2, TCERG1, ABCC3, GLS2, SCHIP1, PAK4, CYRIB, PLA2G15, TMPRSS6, VASH1, SLC44A1, MRNIP, SLC2A1, NFYC, PAICS, CEP57, BCL2L11, UPB1, TRMT44, PEX11A, CCDC50, KTN1, U2AF2, TULP3, PARD3, TRMU, PPM1A, TSLIG3B, SLAIN2, SPTBN4, GLUL, TATDN3, GPR75-ASB3, CEP85L, RPS6KA5, ST3GAL1, PEX26, ABCD1, ZNF280D, SYNJ2, HNRNPC, SMARCD3, CSNK1D, CLK1, KIF16B, C12orf57, CYB5R3, PARVB, ICA1L, VCF2, RNH1, MPV17, SEC22C, CXCL16, CCDC144A, ABCB4, ISOC2, NFIC, PDGFA, LATS1, SUB1, PPP3CB, FAM3A, CDC14B, XTBD1, MAFF, SIDT2, LAMC2, NAIP, XRN1, RNF115, LDAF1, TNFSF13, HYAL1, GTPBP2, SUFU, DNAJC16, CARD6, UROS, TRIP4, JAM2, CLDN14, SPTBN1, TXN2, PUF60, ANKDD1A, TMEM44, BORCS8, CTPS2, PCK2, MIGA2, DENND2B, HPS1, SS18, MTSS1, SLC29A1, EGFL7, TBC1D23, CLDN7, PPP1R1A, RNASE4, APOC4, SDSL, OXR1, HES2, SH3BP1, QSOX1, SNX19, SLC38A1, EEIG2, TCAIM, NME4, CEP20, EPN1, AMZ2, C11orf24, TMEM8B, DHRS12, PATJ, VPS29, PLAAT3, ING1, ABCB8, EIF4A2, USP39, PSMA1, PPCDC, S100A13, ISCU, GLE1, SERF1B, PRKCSH, CYP4A11, SLK, ASPHD1, RXYLT1, HNF4A, SLC39A14, ELP6, ZNF511, SNF8, ACAN, FGD4, PTK2B, KLC1, GBA1, RIPOR2, F10, SLC25A37, GRK6, RPP30, MYOM1, STAT6, ZEB2, GLIPR1, LLGL2, GULP1, ADK, CUTC, DST, GUCD1, EIF3A, KIAA0513, SOD2, ZGPAT, EPHX1, GSN, ARL16, ITGA6, GSTM2, ZNF317, SUPT16H, AP2S1, AP1B1, ASPH, PRR13, GATB, PCDH1, NOP16, SLC48A1, PPIA, USO1, COL18A1, KLF3, IYD, MLLT6, CYBC1, JMJD6, DNASE1L3, CPNE1, COX16, PEX19, ACSM2B, SNAPC3, GLYCTK, MARK2, CC2D1B, SREBF1, SLC35D2, NECTIN2, CCDC57, CDK2AP2, MTX1, LIMCH1, OGG1, CAPN1, CMC4, LAMA4, A1CF, CREM, LPXN, SFMBT2, C1QTNF6, RPTOR, MXI1, KYAT1, SERF1A, PLGRKT, FCGRT, MPZL1, RCL1, SLC6A6, IL15RA, CNDP2, PDK1, PXMP2, CNST, BICD1, ARL6IP4, INO80C, C9orf72, CLEC16A, PPP6R2, AHI1, GTPBP10, EGFR, NPC1L1, DOCK9, TNKS, PRPF40A, FLCN, SV2A, MPPE1, NR1I3, PKIG, IFTAP, USP38, CEACAM1, FAM135A, RTN4, AAMDC, MPRIP, FN1, USB1, RNF213, BLOC1S2, CUL7, PCCB, TTC39C, C1QTNF1, SLC52A2, DNM2, DNAJC25, PDGFRA, FNTA, CRK, SLC22A1, NDUFC1, IP6K2, MDH2, NRP1, COQ4, MVK, ASB1, DPP9, RALB, FRA10AC1, NUP58, HGF, TMEM213, DECR2, ACSM5, ITGB4, ETS1, CLSTN1, CEP68, ANXA6, GNB5, SARDH, WIPF1, ARHGEF10L, PRKAB1, PLEKHB2, PLTP, GMPPA, SRSF7, WIPI2, HLTF, GABPB1, CHEK2, NPEPPS, EBNA1BP2, ALG2, NDUFA12, PILRB, CRCP, PSIP1, ENDOV, RBSN, HAUS4, ZNF493, SLC7A2, SMARCA4, SLC35H1, NINJ2, RPP14, FBXO7, VPS9D1, MYO15A, KIAA1217, ATP5PF, TNFRSF12A, QKI, TTC31, NAA15, CERCAM, MAZ, ZSCAN20, ZC3HAV1, NONO, SMAGP, PEX13, MASP1, CHD2, FAH, TSFM, TOP2B, PTPRC, LCN2, NHSL1, RAN, TEF, CAV2, RASSF8, ANO1, ARHGAP45, NPIPB5, UBB, BACC1, CYP51A1, GK5, FDPS, SUMF2, ATP2A2, ILF3, CD44, PAPSS2, RAPGEF3, MCTP1, ASAH1, EIF3B, MTA3, SLC16A3, SYT17, DEF8, CFLAR, ATF7IP, NFX1, SHMT2, SLC50A1, EIF6, TECPR2, CLCN6, SERPINA1, MBNL3, MRTFB, PCTP, INF2, NEDD4L, TBC1D7, SHC1, GCDH, RBM39, SHISA5, ARPC4, HMGA2, CCAR2, PHF3, CLK4, SLC9B2, MGRN1, GBP2, HS1BP3, BAIAP2, TP53INP1, PCSK6
